Source: Rummagene, which extracts columns of genes from supplementary tables. Genes are given as human symbols even where the study used another organism, and not in the table's order.

Genes (1437): BTN3A1 PUS10 AQP7 UBL3 ZNF385C BPIFB1 TFEC INSR ACADS PCLO CHST3 SLC12A7 ZMIZ1 ELFN2 SYTL3 ZBTB7C EPG5 TCAF2 ANXA2R CGNL1 STAT2 NEURL2 ABCA5 CA1 PCK1 MIMS2 TMEM91 PIWIL2 CRELD1 COMP SEPTIN1 PCDHA11 ACAD10 S1PR4 NEK11 PIK3IP1 SIDT2 CILK1 SOS2 GPR15LG FGD4 FAM53B DNAH1 CATSPERG BMP2K VTN ALS2CL TDRD7 HLA-G SPNS2 RAB17 PGAP3 HLA-DMA SQLE ABHD6 FAM47E SMIM1 BCL2L11 CHRNA7 RNF122 CLSTN3 HS1BP3 NECTIN3 DPYSL3 LFNG SH3BGRL BDKRB2 MEIS1 ATP7A SOX4 PTPRU EXD3 MARF1 SLC46A3 CAPN9 OPHN1 RIOK3 ZNF160 LACC1 LGALSL MPPE1 TRIM6 SRPX TUBG2 PHYKPL OTUD1 HELZ2 FNIP2 AMOTL2 PLAGL2 CERS2 COL18A1 BCAM H3C6 CLCN7 C1orf54 GYG2 NEDD9 ZFP14 PKDCC ITLN2 FN1 PROC GC CDHR3 ARSD FMO4 ABHD14B ZCWPW1 MTMR11 PLEKHG1 SDCBP2 RAB5B ZNF585B CDKN2B ERN1 ARHGEF28 HESX1 ULK1 EEF2 HSD17B14 GBA3 MKNK2 LDLRAD1 MTMR8 MAGI2 EIF4B ADAMTSL4 IL32 C1orf115 HSD17B2 MTARC2 BBS9 ABHD3 PDZD8 GLUL UCP2 B4GALNT3 STATH NABP1 FOLR1 SNAP25 DAPK2 SP100 PLCD1 GPR146 ZNF564 KLHL24 SLC7A2 PSCA MOAP1 GSTA4 CCRL2 RAP1A NMRK1 MB MEF2D ARHGEF10L HMGCS1 YPEL3 HLA-A ICA1 SLC29A3 KIAA0319 PARP14 CASP5 RIPOR1 CYFIP2 ITPKC INPP5J RRAGD TMC4 RNASEL CYP4F2 AGBL2 ADH1C APPL2 HERPUD2 HABP2 CTSL PTPN14 ST6GAL1 TPP1 DENND11 PXDC1 PPM1M AASS PLAAT4 NBEA CAT RIC8B PLPP5 ZNF333 CYP51A1 NT5C3B MROH7 ASTE1 GALNT6 LDHD HERC3 HFE FAR2 FOXN3 SCEL ADM PLIN5 VPS37D BMF TTR PCMTD1 DYRK1B TM4SF20 RHBDL1 SHC2 HMOX1 BDH2 RGL4 LRRC75B DLL1 DUSP1 PCSK5 HDAC5 CCDC186 CRTC1 OAT PROS1 CHRM3 PKIB PARP3 USH1C APOL4 TPPP RNF185 ALDH3B1 RPS6KA2 SNX33 ERG28 STARD4 PRRG2 PARD3B HIPK2 LBH CREB3L2 APH1B VGLL1 IRF9 PPARGC1A WASF3 RAB11FIP4 CBLN3 HTR1D ECHDC2 SLC25A29 PNPLA3 ANKZF1 CLDN1 NCK2 B2M PGC RGL3 RPS27 SLC44A4 CYP2W1 C1QTNF6 SEMA4A ARHGEF12 ANKDD1B ANO7 SIK1 LYPD2 KLHL35 SMARCA2 PRKG2 ACACB ADAMTSL2 PDGFA WDFY2 CST3 FOXO4 APOE DNHD1 CREBRF KRT20 GDPD5 IFI30 FOSL2 PMM1 C1orf116 GAS6 WFDC10B WNT4 CAPS PEX39 F7 AZGP1 TLCD2 MARK1 CACNA2D4 PAQR6 PTTG1IP CACNA1D IGBP1 ESPN RNPC3 TMEM65 PPARA ARHGEF17 TOM1 SPON2 KIF13A MC1R FOXO3 BTD KIAA0513 UBE2L6 LASP1NB EEF1A1 KLF7 MYZAP NPC2 LPXN KLHDC8B PLA2G4B TRIM56 ARRB1 PROCA1 DPYSL4 LMCD1 ATP9A ADH6 EFNA1 SESN1 CLDN23 AQP10 CTSK GNA15 ADGRD1 SULT2A1 FRAS1 TNFSF12 SACK1E FMOD NR1H3 JUND SPIRE1 CCDC69 CMKLR2 PBX1 MOGAT3 IYD RSPH3 GOLT1A KRT17 PLEKHG6 TXNIP KRABD2 PCSK4 ADAM28 ATXN7L1 BTN3A2 FBLN1 TSNARE1 FGD3 PLPP6 CYP2B6 CACNG4 TMLHE ZNF490 NYNRIN DLL4 SHISA4 DGAT2 ACER2 SORBS1 CHST13 SMPD3 COL1A1 SERPINA4 PSAP ZNF419 SLC5A5 CACFD1 SEMA5A NAPSA HYAL1 PROSER2 AMY2B CERS4 PTPN6 LCN12 ZNF513 ARNT CDK19 POFUT1 KRT80 FAXDC2 ATXN1 SLC25A20 NUDT16 BKGD OSBPL7 MINDY1 RPL10 MBNL2 PSORS1C2 FARP1 TBC1D4 SLC30A2 NCMAP AMT MAN1A1 POU5F1B RNF152 STAT5A PLA2G4C OXR1 RBPMS PLLP KLHDC2 ADGRB1 SULT1C2 PARP9 ZNF75D SPG11 GADD45G UPB1 SGCE NIPAL3 MGAT3 PPP1R15A BCO1 PGAM2 ARRDC3 ACOT1 ANKRD13A IQSEC1 SERPINF2 MFGE8 PGM1 OGA MS4A8 SUSD2 PGM2L1 TBC1D9 PMEPA1 IL1B PLIN2 MGAT4B NCOA4 DHRS12 ACBD3 PDLIM2 FAM174B RIT1 DENND3 CPEB4 MAF ZNF606 PCDHA12 FYCO1 DOCK1 ZNF713 TMEM229B ECI2 ACVR1B LPIN3 SORT1 PLEKHH2 HSPB7 PTPRH SKAP2 BDKRB1 LPIN2 ZNF571 GSTA1 SLC26A11 GDPD1 PNPLA7 RIPK3 ALDH5A1 TNNT2 MUC20 IL11RA RAPGEFL1 HHLA2 OCEL1 IRF1 CHRNB1 ARID3A C1RL GABARAPL1 TSPAN7 RORC ATP6V0D2 PCDHGB2 ARHGEF37 NR3C2 TRIM3 ACOX1 TLCD5 CLN8 PIP5K1B SFXN5 TPBG PSORS1C1 SP110 NAALADL2 LSS MST1 GARRE1 TRIM66 HERPUD1 ZNF358 ATOSA PCK2 DNAJB2 ANO1 REEP1 KDM5B HERC6 NR3C1 ERMAP ERV3-1 SLC16A7 LHB EVA1B AJUBA HCFC2 TAC3 VAT1 TSPAN1 ABTB1 FNDC3A KRTAP5-5 NCOA3 AIFM3 MAP3K2 UNC5B ZBTB44 ZER1 NOS2 ZNF554 HEXIM2 SECISBP2L FBXO32 DRAM1 RTN2 DTX4 NATD1 INPP4B TINCR LEAP2 TSPAN12 HSD17B3 APBB1IP GOLGB1 ZNF225 SDC4 ZNF501 RAET1G PHLDB2 INO80B C6 NDRG1 SESTD1 HEXA DPYD TBC1D2 OAF RND1 POU2F3 SYF2 FNDC11 FADS3 SCNN1D SNX27 MB21D2 WBP1 ANXA9 DPP4 CITED4 PEX5 BLNK FBXO44 SUSD6 RAB3IL1 CDKN1C HIVEP2 LPIN1 SLCO2B1 SPINT1 FBXO2 SPATA20 PDK2 PRR15 CD40 PSMB9 PLCD3 SLC4A8 DDIT3 RIPK4 EIF2AK3 CHMP1B MSMB EVA1C CAV2 GSTM2 BTG2 CEBPA KRT4 FBXL8 HNF4A BNIP5 SLC49A4 SNX25 ZSWIM8 F10 ORAI3 SLC22A15 FGL1 AMIGO2 TMEM135 DNAI4 DQX1 MR1 FN3K CTSF GANC SENP7 APOA1 BMPR2 THRB COL7A1 RXRA EPS8L2 SRGAP1 ITLN1 SLC40A1 MOV10 COL5A3 SEC16B PDZK1 DAB2 NCOA2 JAML NTF4 MTHFR YPEL1 RAB37 FRRS1 CPEB3 ITM2B ABCD4 SGK2 MPP1 GSN WWC2 RETNLB TPPP3 HMGCS2 CALML6 SRI SLC46A1 ITPKB AKR1C2 FMO5 BNIP3 RILP TGM2 SP140L SMARCD3 CIMAP1B ATP8A1 CYP4F11 PPP1R9A MIA2 ABCC6 ARSA ACCS TMEM178A KIF12 SCARF1 BRI3 TTLL3 ADAM11 ALOX5 APOC3 SMAD3 PLA2G10 SAT2 FUCA1 UPK1A DENND5B KCTD11 FAM110C TMPRSS5 MYOM3 CUL7 ACSL1 SLC51B TTC22 NEB STYK1 RASSF6 ABAT IL15RA TRAK1 GRAMD1C NFIL3 H6PD EIF4EBP3 CREBL2 ACAA2 ASAH1 SCGB2A1 SLC7A7 GRAMD2A CYP3A5 EEF1AKMT3 ZSCAN31 ZNF821 ALPI CYTH3 KCP PPP1R3E MAN2B1 TMEM94 ACO1 SREBF2 BCAS1 CGN PCP2 ESRRA GTF2IRD2B SEPHS2 CDH1 DDX60 CCDC183 RAB26 ZNF223 CFLAR SNX16 MBOAT1 BTG1 PLEKHS1 SLPI OVGP1 SLC34A3 SLC38A11 PCMTD2 NEU1 DNM1 OBSL1 C15orf62 RNF207 MUC13 ATP10B TMPRSS2 ZNF550 ACRBP SYNJ2 CPT1B PTPN21 CFB ZFYVE1 OASL PNRC1 IFIH1 CBLB OR2A7 ZSCAN2 TCN2 BASP1 RASGEF1B TP53INP2 LAMP2 SELENBP1 ANKRD35 MXD4 B4GALT4 ZNF224 ABCC11 DDIT4 GIPR HSPB1 SEMA3C PEX11A PDZK1IP1 ALDH3B2 KDM6B SLC23A1 SGSM2 HLA-B IGSF9 LLGL2 SELENOP TGFA CEMIP2 LAMA3 KCTD7 EPAS1 PDGFB TIMP2 CES1 YBEY ARMCX3 XPNPEP2 DOP1B FCHSD1 ALPK1 HDAC11 CREG2 GPT ZNF19 ANO9 RETREG1 DOC2A GAL3ST4 MAP2K5 NOP53 FAM110B EXOC3L4 TBC1D17 TAPBPL MATN2 NR2F2 SWT1 THBS3 ATP6V1C2 GALM FBXW4 ACBD4 TTC39A ZNF334 C3orf52 CXCL17 IDUA LUM PID1 MERTK RNF128 PRRT2 CALHM2 GOLGA8A SLC8A2 CALCOCO1 APBB3 SH3GLB2 LMTK1 VSIG10 CNGA1 PLAAT2 NEURL3 ARSL EIF3F AKAP13 SERPINA3 VPS13C IL6ST CDC14A TNFSF10 RASEF GBP3 PLSCR1 ANKFN1 UGT2A3 CACNA1S SYNE2 VASN SPTBN4 IRF6 MAP1LC3A EDC3 PTPRF BBOX1 C14orf93 ADTRP LYRM9 SLC9A1 THNSL2 SCNN1A UPK3BL1 SYT17 RNF103 PAX8 CCDC159 FDFT1 OGDH LAMB2 F5 HMGCR RIN2 VSIG2 LOC728743 POLR3GL CHAD YPEL2 ELF4 BTNL8 ATOSB ANK3 MGLL DNAJC28 WBP2 TMEM59 GPR137B TMEM242 NFATC4 RERE INSIG1 MSMO1 CTBS MYO10 ARHGEF18 MNMIP1 HLA-E ADGRF4 ZNF524 TP53INP1 PDLIM1 SFT2D3 TXNDC11 ANKRD24 TYMP VIPR1 TRAF1 SLC39A5 RPL13A IDNK ZNF862 MAGED2 APOL6 BPIFA2 CNKSR3 GOLGA8B JAK3 SFXN3 SPRING1 BBC3 APBB1 AMACR APBB2 GARIN5A SH3TC1 ZNF277 CDK18 C11orf71 CELSR2 APOL1 H2AC6 ENPP1 VAMP2 SLC12A6 HSD11B2 ERBB2 ZNF117 TNFAIP3 PTPRK FAAH2 SLC37A2 SEC31B BHLHE41 NICN1 ANKRD6 NAT2 RNF223 GAB2 AHNAK SMPD1 ZNF575 PABIR3 SLC35E2B NECAB3 BTBD9 S100A5 PHYH GJD3 AGO4 PTP4A1 SLC3A1 PACS1 CDHR2 ONECUT2 COBLL1 CCNG2 CHP1 KCNAB2 VPS9D1 GUCA1B CCDC28A EIF3L CITED2 TCEA2 TNFRSF14 PORCN C17orf100 GGT7 SMTNL2 ZDHHC1 APOH ANKRA2 ZNF83 SLC35D1 MEP1A MANBA CST1 CYP2D7 PLEKHM1 MMP14 FSCN2 HSF4 ZKSCAN1 ERBB4 KCTD1 DHCR7 GLTPD2 CDKL5 BCAR3 ATL1 PLD2 MTMR3 TSSK6 WDR45 DTX3L UBA7 ZNF836 IGFBP4 EPHX2 TNFRSF25 UNC5CL CDNF SHFL LZTS3 ZNF608 TP53I3 IL15 FLCN SIPA1L3 ZNF425 FADS6 INPPL1 SH3YL1 SLC39A14 ULBP1 LXN TMEM8B PRKAB2 ACSF2 SCIN TMEM144 GLIS2 ATP13A4 MAML2 CTIF EFCAB13 MKRN1 SEMA3E PLSCR4 RGL1 IGFBP3 LRRC31 CIDEC PCED1B P2RX4 DAPK1 CTSO C1QTNF12 NHERF4 RDH16 RNF186 SYNPO NEK8 IL1R1 LRRC23 ASAP3 ADCY4 MED13L KHNYN ABHD4 ZNF254 PRAP1 KIAA1217 DENND2B PPM1L SNX24 DNASE1 PARP12 KIF13B HBP1 GSTA2 ING4 DDX19B NHLRC3 WIPI1 PIK3C3 ZFTA GPRIN2 SLC44A3 LAMB3 CDHR5 TMEM150A OMP TMPRSS3 TSKU EEF1G SEZ6L2 SLC25A42 BTBD8 LHFPL4 RNF224 RENBP LPCAT2 LPAR5 DHRS3 DNMT3A MSLN RWDD2A PGGHG PDZD7 SNX21 CEACAM7 IL18 CAPN5 RPL13 VAV3 ZNF84 SNTA1 DHX58 ENTREP1 TNNC1 STX3 CRYM HPN TLE1 PGPEP1 HSD17B1 AHNAK2 ACSS2 DCST2 NDNF RNF213 PJA2 H2BC5 TMEM150B FBXL20 UPRT KIZ ANKRD29 PINK1 SYTL5 DNAAF9 CPQ NUDT17 DENND4C NBR1 PPP1R3B FLVCR2 SSUH2 KCTD3 NFASC CTSV DGKA CIRBP GADD45B TFCP2L1 VEGFA VWA7 HS6ST3 TNS3 CARF GDPD2 ACOX3 ACE2 SARM1 ROS1 PARP10 CCDC146 TAP1 CERCAM CYP1A1 GBP2 GUCY2C IRF5 GATAD1 SGSM1 ODAM ADPRHL1 RNASE1 IP6K2 NEBL DIO1 ANKRD50 DHCR24 FBP2 GRN SPINK1 DCN CYTIP TFAP2C PLPP3 SECTM1 SULT1E1 FZD4 BMP2 CLCN6 MAST4 CA3 CRYBG2 EHHADH COL6A1 B3GALT4 PSAPL1 IHH CLTCL1 MAP2 RAB24 TMEM74B NR1I2 OPTN TUFT1 CMTM8 RETREG2 CAMK2N1 EFHC1 FAM20C ZFYVE26 MVD SMIM5 ZNF362 CTDSP2 HIC2 MYO7B GTF2IRD2 PLEKHM3 TSC22D3 SHANK2 ABCA1 DST GUCA2A HMGCL GPR155 APOL2 COL16A1 SULT1B1 MARK4 LHFPL2 HNF1B TBC1D8B SBF2 RAB30 C17orf107 SPACA4 RIGI JMJD1C PTPRM ANKRD9 RORA HECA PRDM16 WASHC2C ZNF250 MMP24 ATF3 GPR157 CFD ALDH1B1 AAMDC PDXK TPT1 ENTPD8 CABLES1 WDR91 RAB27B JDP2 HHAT HKDC1 IL6R R3HDM2 SIMC1 CD36 PALM PEPD SPATA12 MAGI1 TESK2 FGFR2 HOXB4 RHOU DUSP8 NUPR1 FANK1 C22orf23 KLHDC7A ARHGAP10 BCL6 PLCH2 NFATC2 SHROOM1 PIEZO2 PYROXD2 ANKS4B PBXIP1 TMEM37 FCHO2 YPEL5 ART5 PIPOX RALGDS PDCD4 FXYD6 HLA-C MAP3K7CL STBD1 VSIR MX2 LATS2 SH3BP5 ACSS1 JAK1 MLPH HPS1 CFAP410 ZC3H6 TM6SF2 DHRS7 COL27A1 ERBB3 CEACAM19 ADM2 SYNGR1 GAB1 PRSS22 RGCC IL17RC PHLDB1 PLA2R1 TUBAL3 NPHS1 TCP11L2 FBXO27 MPP7 ABCC2 HPX PNPLA2 TTLL1 ZC3H12B PEG10 MMAA MYL5 ITGB6 GSTK1 PSMB8 NTN4 IRS2 HGD ANXA13 DNAJC4 PTCH1 SNTB1 CDKN1A TSPAN31 KIAA0319L KLC4 MYCN MVP NBPF1 PTGS2 PCDH7 MYO15B PALM3 BRWD3 SIRPA FAM177A1 CCDC122 DZIP3 CLCNKA SORL1 EPHX1 A1CF ABLIM1 LMNTD2 C20orf202 PDE4A CAPN3 CD68 LRRC66 FAM107B S1PR3 GRAMD2B SPATA25 GAA CSAD FBXL17 SLC22A23 PBLD FNBP1 CCDC141 EPHB6 CLIP1 FOXO1 IL17RE SRGAP3 C8G UPK3A USP12 PALM2AKAP2 ADAMTS13 KRTAP5-1 IL10RB SPMIP4 TRAF3IP2 SPINK5 EPOR GLUD2 KANK1 ZNF572 GLRX ZC4H2 PPP1R3C NPAS2 SOCS2 STAT3 TTBK1 FRMD4A AMN ALAD FUT6 OLFM2 CNOT12 H2BC21 TAOK3 ALKBH7 ALDOC AKAP9 PPP1R14D CTSA EEIG1
Column: 41388_2022_2465_MOESM3_ESM.xlsx-D-Unnamed_0
Caption: how ERRB2 inhibition rewires OAC cells along the path to resistance, we focussed on OE**1**  Supplementary Table 1

Genes (692): CCNB2 TENT5B PPIL1 ESPL1 B9D2 KIF4A CST1 FOSL1 CXCL2 ELOVL6 RUMY1 GPAT2 CDC7 CFL2 TMEM126B IMPDH1 TMEM86B CCDC150 SPDEF ORC6 FAHD2B DYNC2I2 ZNF714 CYB5R2 MID1 ARHGAP11B ECM1 TNFRSF11A NES TCTN2 IFT22 CHCHD6 PLEKHG2 CTXN1 COL9A3 PIH1D2 MFSD12 KIAA1549 SLCO4A1 MAP7D3 CD320 CEP128 ITGB3BP RECQL4 RELT SIVA1 ZNF77 TNS4 CFAP45 POLR3H MISP TEX30 CADPS2 TRERF1 TACC3 RCN3 PAQR4 SLC27A5 CLDN2 PHF19 SGO1 DDIAS IFITM10 ST6GALNAC3 CDT1 PCLAF TNIK MYEOV MECOM TMEM64 B4GALNT4 COTL1 CRIPTO LIN9 CENPP HOXA3 MMACHC ZNF530 TESC DNAJC15 NCAPH PRR11 EPHB2 MCUB ZRANB3 ZNF121 GEMIN2 HOXA11 ENKD1 CDC45 SPRY4 PIMREG TRIP13 ORAI2 ZDHHC2 ITGB7 ADCY7 CDCA3 NHS RGS10 SNRPE SHISA2 OSR1 STEAP1 PCDH9 TIMP1 FOS PRTFDC1 PLK2 SPRED1 CDCA4 DPCD BIK STIL FAIM EHD2 ECT2 PRRX2 FFAR4 EXPH5 FAM229B OIP5 PHTF2 SPHK1 PODXL2 NRGN KLK10 ADGRG5 LEF1 STMN1 CYP2E1 TEX9 HMGB2 BHLHE40 IQGAP3 ODF2 KIF11 ARHGEF39 GRIN1 PARPBP MCM3 FYN NEK2 PTTG1 HOXA7 SNORC ADGRF1 MAGOHB GOLT1B STING1 KCNAB1 PHKA1 FUT9 HOXA10 SHISA6 NOXO1 ALMS1 PRMT5 PLK1 KREMEN2 FAM86B1 CKLF SOX8 LNP1 TMEM237 UBASH3B ARL4C HMGA2 SACS ANXA5 CHTF18 ARHGDIB KIF20A C1QTNF1 RNASEH2A CDCA2 TNFRSF19 RPA3 MORN2 TNFRSF11B AGR2 AKR1B1 TMC8 PRODH PHLDA1 NOTUM TAF1A ASB9 PBK CENPE RAD18 GINS2 GNB1L BRCA2 SNRNP25 MND1 PKMYT1 POGLUT3 LRR1 DDX39A MRPL54 ABCC1 DYRK4 SNRPF CEP72 RUVBL2 RACGAP1 AHRR SH2D5 AGPAT5 DEPDC1 CIART TRIM59 LRIG1 FES ID3 MKI67 TIPIN MMP7 UGT8 BUB1B MTCL1 RAD51AP1 DPY19L1 GTSE1 TMPRSS5 CTNNAL1 AQP5 MAD2L1 P2RX5 TICRR CA2 ZNF695 OTUB2 NMB BORA RAD54L FDX2 PAK6 MST1R KRT6A STX2 ESCO2 CPA6 MTBP HOXB5 KCNC4 KRT7 LAT2 VRK1 PITPNM3 MAP9 AADAT NKD1 KIF14 IFITM3 GAL H2AZ1 PIF1 LGR5 MDFI NETO2 MT1G FAM222A FSCN1 AIF1L CEMIP RUVBL1 DNAAF19 SLAIN1 IFITM2 ALDH1A2 GPR3 CCNF ONECUT3 JPH1 SLC28A3 PPP1R18 PLTP XRCC2 KLK8 PLCB4 KRT13 PTGER2 E2F5 DUSP7 LSM5 GINS4 FANCB SLIRP CAVIN1 CXCR4 KCNJ2 CACNA2D3 CRIM1 NOP56 RNF157 VSTM5 SLC12A2 CENPA AEN FBXO5 EEF1E1 UPP1 DPF1 MIS18BP1 NXN LGALS1 ENO2 FAM86B2 POLD2 APCDD1 FGF19 NME1 SFTA2 POU2AF2 WDR31 NTSR1 HS6ST2 TEX15 TENT5C RAB36 NMU KRT16 SMKR1 PSRC1 ETV5 DDN TTYH1 PLAAT5 KIF18B AURKB PYCR3 MYB IFT56 SPEF2 CD47 ITGA5 RFLNB WDR62 CMSS1 CIP2A KCNQ2 RRM2 CD164L2 MCM5 SCML1 KLF9 HOXA13 HAUS5 CEP135 LIF POLR3G CEP55 ZNRF3 LMNB2 GAST SLC36A4 EPB41L2 TMSB10 FAIM2 PROSER3 CCDC196 P3H2 PODXL GLI2 FAM216A NOX1 PRR7 ASPM CKS1B CAVIN3 STRIP2 S100A13 PRSS1 NCS1 FLNA FOSB KLHDC9 DMBX1 EMP2 GALNT10 CLBA1 AURKA VSNL1 MAPK8IP1 S100A2 TAF4B MUC1 HAS3 TEDC1 MMP1 FHL2 BUB1 ROR1 GAS2L3 DNM3 ORC1 DTYMK POLE2 HCAR1 FANCA ADCY3 ALDH1A3 UBXN11 MTHFD2L HSP90B1 SGO2 PRR4 SNRPB PTPMT1 NUP210 TUBB3 KIF24 IPO4 STMN3 FAT1 RHPN1 ULBP3 TGFBI SLC26A9 DAAM2 CSGALNACT1 TMEM231 HSPE1 ATAD3A RUNX2 CDKN3 ACTL8 KRT6B CHAC2 TMEM145 GJB3 SCLT1 CCDC74A SNRPG IER3 NEIL3 FAM111B TGFBR3 DHRS2 TRAF5 ERCC6L IGSF9B H2AC20 CDC20 TMSB4X DNAAF3 OSBPL10 NELL1 FIBCD1 FANCM UHRF1 SOX13 KLK6 EZH2 PYGL KIAA1586 PRSS23 SETD7 LCK IRX4 RGS5 WSCD1 ST3GAL1 C6orf141 CARD6 ADAM15 NUP62CL BCL11A NOTCH2 TRABD2A KNL1 ATP2C2 SGCB CDC25C IGSF1 KIF2C POP1 AP1S2 EPHB3 CCNE1 CENPK CORO1A PRPS1 WDR54 COLGALT2 DKK4 BMAL2 DBF4 OTULINL MELK IRF2BP1 CENPF MZT1 RPL22L1 HK2 MILR1 KNSTRN SPRR3 NDE1 TK1 ANP32E DNAAF11 ALPP LMNB1 ARMC9 KCNT1 GRHL3 RASSF10 HMGB3 GLB1L2 GLDC MGAT5B SPA17 DACT2 NICOL1 LRP8 CADPS SFR1 ATP5MC1 KITLG EBNA1BP2 DEPDC1B CKS2 CLSPN NUF2 KLK11 ASIC1 SLAMF7 SLC6A14 CCDC138 DIMT1 FAM161A SERTAD4 THOP1 BMP4 TMEM67 TIAM1 SMIM3 HELLS SDR16C5 C1GALT1 KRT17 HMGA1 RPGRIP1L RASGRP3 SLC22A3 PBX3 SPC25 DUSP6 ARHGEF38 TFF1 WNT10B CRABP2 HASPIN CCNB1 BEX1 CXCL1 CXCL3 PRSS33 IQCK CRIP2 SKA3 AUNIP LOXL1 GINS1 SPC24 HNRNPA1L2 CTSC C3orf70 PLAAT1 OSCP1 CXCL8 MYH4 KIF20B ERVMER34-1 PDLIM7 UBE2T BMP7 THAP10 MCM10 MUC6 CKAP2 PFDN4 PPIH RNF145 TUBA1A PRKCG CDC25A CTRL DOCK11 ABTB2 KIF9 TERT RFC3 HMMR SGPP1 ADORA2B WDR90 KISS1R KIFC1 UBE2S LARGE2 HOMER1 EDN1 H2AC17 CHRM1 CRISPLD2 NT5DC2 CCNA2 PLB1 ABLIM3 TROAP TPX2 CADM4 ACBD7 C6orf52 GGH CANT1 CIMIP2C CHRNA5 JAG2 REG4 ANLN MAPK12 MNS1 HSPA14 SMC4 CYP39A1 COMMD10 CENPW PLBD1 HMGN2 SELENOW SLC35F2 NCAPG RAB23 VCF2 ADK TUBA1B SACK1D CCDC18 BIRC5 GRHL1 IGFBP6 CLIC4 MFNG PROM2 BFSP1 UQCC3 GPNMB PSMC3IP DPYSL2 TLE3 BICD1 CATSPERB CGREF1 KIF23 KIF18A CEP89 SPRR1B SERPINB8 PBX4 CD9 STARD13 IGFL2 DNAH6 OSMR FIGNL1 TGFB1 TBXAS1 DLGAP5 RUMY2 ITLN1 RPL39L SAPCD2 TYRO3 CD44 PLK4 EVX1 CDH11 XXYLT1 KBTBD8 TUBB1 IGF2BP2 FBXW9 CEP112 ID4 TPRG1 POLR2L SUV39H2
Column: 41388_2022_2465_MOESM3_ESM.xlsx-E-Unnamed_0
Caption: how ERRB2 inhibition rewires OAC cells along the path to resistance, we focussed on OE**1**  Supplementary Table 1

Genes (885): PLA2R1 NPAS2 P2RX4 CCDC69 SP110 F5 CBLB NECAB2 SP6 FGD3 ZNF358 CNGA1 GSTA4 SOX4 RETREG1 ZCWPW1 ARRDC3 HTR1D CDNF PLA2G10 SRPX CEACAM7 DGAT2 IL1B IL6R SPMIP4 FAM107B INSIG1 NR1I2 PIK3IP1 COL16A1 ABCC2 GUCY2C GPD1 HHAT C22orf23 TPP1 BMP2K ACADS RAPGEFL1 NAALADL2 NATD1 PEPD IL17RC ST6GAL1 ACCS DYRK1B NCMAP TMEM150B GPRIN2 EPG5 PIWIL2 TM4SF4 SNX33 ANKRD40CL SCARF1 PKIB SORD GSTA1 SIMC1 CD68 F7 GAB2 VWA7 GPR146 IL17RE CHAD IL10RB PNPLA7 NECTIN3 CHRNB1 CAPN9 RDH16 AQP10 PTTG1IP TSPAN12 CALHM2 PRXL2A UPK1A PDK2 ENTPD5 TAPBPL PRR5 PPARGC1A GOLGA8A AKR1B10 HNF1B TUBAL3 GLUL ANXA13 RXRA IYD TINCR COL18A1 LBH ART5 TMEM94 VGLL1 STARD4 PPP1R14D SNTA1 EEIG1 FN3K TMC4 PROC GRAMD1C EHHADH SEMA3E YPEL2 OMP HSPB7 ABHD3 GC XPNPEP2 TFEC TBC1D2 AFP TMEM37 PKDCC TMEM74B MXD4 OAF TP53INP1 SRD5A3 EPHX1 SH3BGRL SLC16A7 NR3C2 COXFA4L3 NMI TOM1 HSD11B2 SQSTM1 ATOSB NEURL3 MAOA HMGCS2 KLHDC7A TNFSF12 ARHGEF28 ROS1 THRB C1RL CITED2 TMEM116 TCP11L2 ALAD ANXA9 DAB2 PARD3B WNT4 TMT1B ABHD4 CTSA KLHL35 SH3TC1 DHRS3 CACFD1 CREG1 SECISBP2L PCED1B GJB1 SMIM24 EIF4EBP3 CLDN1 MEP1A CA4 FOXO4 SULT1A1 ABCC5 ST6GALNAC2 ATP10B YPEL5 HESX1 GLRX SULT1C2 APOL4 TGM2 TTC22 ABCC11 C1QTNF6 B2M ABTB1 TPD52L1 MIA2 CIDEC CHST3 RHOU MERTK HFE ADPRHL1 RAB26 CD40 MINDY1 FBXO27 PRRT2 LRRC36 HLA-A ALDH1A1 CAPN5 CBR3 FBXO2 SLC25A20 SNX24 KCP CYP4F3 A1CF CFD APOBEC1 IHH RILP THNSL2 DAPK2 OSBP2 DENND5A MGAT4B LRRC66 MLLT3 ERBB4 TXNIP RNF152 KIF13A HLA-DMA RBP2 TIMP2 SOS2 DNAAF9 PAOX BCL6 VASN TP53INP2 HTR1B CDC14A UBA7 STK31 ORAI3 TPPP3 HS6ST3 CRYM LDHD NPHS1 SLC46A3 CYP4F2 RNF186 ACSL1 CDKN1C MLPH RENBP PCDH7 GOLT1A ABHD6 USP2 FXYD6 PARP14 GPR137B DMTN IDH1 MSMB SLC8A2 CEBPA POU2F3 BPIFA2 SULT1E1 RNF103 MUC20 CDK18 MSLN CLCNKA TSC22D3 SLC46A1 UBE2L6 GAB1 ACSF2 BRI3 TCN2 INPP5J TTLL1 H3C6 ZNF862 SLC16A9 PCP2 NT5E ACACB MATN2 ATP8A1 TMEM92 PPP1R3C RASL11A ITM2B STBD1 PIP5K1B SYT17 MYO7B IL15 SHC2 KCNAB2 ADH6 ONECUT2 ABCA1 GARIN5A WWC2 GTF2IRD2B ATP6V0D2 RGCC DLL4 FAM177A1 FAR2 TMPRSS2 CEACAM19 OPTN HLA-G VTN TTLL3 BMP2 TM4SF20 APPL2 SHFL GGT7 SESN1 FABP1 RETNLB PRKG2 NCK2 KIAA0319 SPON2 PINK1 NHERF4 BTN3A1 SACK1E PSORS1C1 ATP6V1C2 APOA1 FBXO32 CTSF FRRS1 GAA SYNGR1 DNM1 LYRM9 SOWAHA WASF3 ADGRB1 DCN TMCC3 GPC3 PLSCR4 SLC44A3 HHLA2 MMP14 ADM IGFBP4 CCDC183 HLA-E ERBB3 MAF CCL15 RAB3IL1 NFATC2 ULBP1 CHST13 GBP3 PBX1 DLK2 STYK1 PCK2 UPB1 PPP1R3B STAT5A WFS1 H2AC6 REEP1 SHROOM1 BPIFB1 MOV10 C1orf116 CFB MS4A8 RAP1A CHRM3 PXDC1 PAQR5 PLA2G4C BASP1 YPEL3 TNFSF10 NOS2 ALS2CL BTN3A2 CCDC159 TDP2 FOXN3 MGLL MAN1A1 SORBS1 GDPD2 H2BC5 HECA PLCD1 RNF128 VSIR CCPG1 PLIN2 SLC40A1 NOP53 DPYD CD36 SEC16B IDUA DHRS7 SLC23A1 DEFB1 UGT2A3 ADAM8 MR1 ADAM28 TMEM139 AKR1C2 SIDT2 KRT4 AMY2B RCN1 CBLN3 AADAC DIO1 RAB6B CES1 CYFIP2 SEMA5A PHLDB1 NAT2 FMO4 CLIP1 MUCL3 PPARA BTD TLCD2 PEX6 PID1 KRTAP5-5 SECTM1 NTF4 CIMAP1B CYP4F11 EEF1AKMT3 CDA APBB1IP GLTPD2 RGL1 ADCY4 SLC26A11 SLC43A1 HNMT CLDN23 RRAGD SLC12A7 CLSTN3 SLC38A11 PECR PARP12 HELZ2 BTBD8 CACNA1D NR3C1 FNIP2 PSCA LYPD2 SOCS2 ALDOC PEG10 FBLN1 CYTIP APOC3 HMGCL IFIH1 ATP13A4 VAT1 SLC25A42 GBP2 HMOX1 ADH1C SCGB2A1 PPM1M RORC ACOT1 SPINT1 NFATC4 CLTCL1 PHYH ZNF385C HLA-C PTPN21 SLC44A4 ANKS4B KLHL24 PYCARD PDLIM2 TNNC1 TNFRSF14 BDKRB2 PTPRU TSPAN7 PALM PSMB9 ULK1 SLC39A14 APOL1 CLTRN LDLRAD1 MB21D2 EVA1C OCEL1 CES2 GPA33 ZNF608 HDAC5 ADAMTSL4 CTSO CFLAR SLC13A2 TAP1 OAS1 PLPP1 PDZK1 STATH RASSF6 SLC39A5 GBA3 BTG2 CREBL2 BNIP3 SPINK1 GPT BCAS1 FERMT3 BBOX1 LRRC23 USP12 DHX58 KLHDC8B PIEZO2 SMPD3 SDCBP2 ANKRD9 DPP4 AGBL2 LEAP2 PTP4A1 TMEM8B SULT2A1 PLAAT2 BDH2 SELENBP1 HSD17B2 EPAS1 CYP2B6 INSR RGL3 SAT2 SUSD2 LHPP DTX3L DLL1 SYNPO CERS2 SCIN ZNF277 FHL1 GRN PARP9 FAM110B ACRBP SLC3A1 CEMP1 SFXN5 FLCN TTR EVA1B ASTE1 PCDHGB2 KRT20 EFNA1 APOA2 PTPRH C6 ACO1 ARHGEF37 ABAT ASS1 NEURL2 MUC13 FN1 NEB CPT1B CHRNA7 ATP7A LPAR5 CAMK2N1 SCNN1D ZNF362 CPQ C20orf202 SUSD6 BMF IL32 MMAA OSGIN1 IL18 RAB17 UCP2 BTG1 BTBD9 H3C4 WBP2 PDE5A CMKLR2 MANBA DDX60 PHGR1 AMACR PROS1 DENND5B ANKDD1B GALM VPS37D HPN ADTRP SLC6A19 ELFN2 PLCH2 FAM53B PSMB8 CDHR5 NFASC ADGRD1 ACBD4 SMPDL3B JMJD1C JDP2 SLC51B P2RY6 CCDC141 ZFYVE1 SSUH2 ECI2 CRTC3 SNAP25 ACER2 MROH7 PGM1 IL1R1 KRABD2 GSDMB GABARAPL1 SLC29A3 JAML FGL1 YPEL1 SRGAP3 GAL3ST4 GSTM2 MX2 HDAC11 GTF2IRD2 MNMIP1 SLC12A6 DQX1 CAPN3 H2BC21 TM6SF2 IGFBP3 KLC4 ACE2 C8G BKGD PBXIP1 ESPN ZKSCAN1 DHRS11 FAXDC2 MYOM3 GYG2 SYTL5 AAMDC CACNA1S GSTA2 ACSS2 DRAM1 BHLHE41 CA1 NAPSA CRYL1 SOWAHB ENTPD8 FMO5 PGD HSPB1 ALDH5A1 DNAJB2 TSKU RHOD ARMCX3 MPP1 BNIP5 NICN1 SLC22A15 MYL5 CASP5 SGSM1 ARHGEF3 TAC3 PCK1 LMTK1 FABP2 HLA-B C1QTNF12 C7 NDRG1 WIPI1 SPRING1 AMT SNX16 UPK3BL1 CALCOCO1 MPP7 PTGR1 EXOC3L4 IGSF9 IGBP1 UPRT SIRPA COBLL1 PARP10 TMEM229B MAST4 JAK3 RAB11FIP1 S1PR3 MSMO1 TMEM178A LXN PBLD PCSK5 MEP1B APOL6 AKR1C3 C1orf115 OAT HBP1 APOH ABCC6 ADAM11 ERV3-1 ARID3A UBL3 TNFAIP3 DCST2 TTBK1 S100A5 ANKRD24 MARK1 SERPINF2 LPIN2 RHBDL1 ANKRD29 SPIRE1 OLFM2 FADS6 TLDC2 GDPD1 ACE COMP FAM20C CYP1A1 CYP2J2 EPHX2 POU5F1B GSN CDX2 AMN VAV3 GPR15LG PDZK1IP1 DNAH1 SLCO2B1 GLUD2 MTARC2 SULT1B1 ABHD14B SHISA4 MGAT3 VPS9D1 PDCD4 PALM3 PPP2R2C LRP4 BLNK KANK1 ENPP1 HEPH DNASE1 ADAMTSL2 CREBRF OVGP1 UGT2B7 CACNG4 STOM GRAMD2A BCO1 RNASEL IRS2 PUS10 CAT CDKN2B SLC30A2 COL5A3 IGSF3 AQP11 MME DEPTOR PGAM2 SGCE CTBS SESTD1 LRRC31 DENND4C DOC2A ADORA2A OASL AQP7 F10 IRF5 ALPI PLIN5 LACC1 ZSCAN2 GOLGA8B SEPTIN4 SARM1 LUM EXD3 MVP HSD17B3 AMIGO2 FLVCR2 TNFSF15 DENND2B TLCD5 PNRC1 PIPOX AIFM3 HSD17B14 HBB TBC1D9 ABCA5 ACOX1 DHRS12 RAB30 PSAP LPCAT2 TMT1A KCNH2 FNBP1 NR1H3 CAPS SMIM1 B4GALT4 HABP2 NEU1 HKDC1 PRAP1 ZNF575 CCNG2 ARHGAP10 SELENOP ANO9 MAP1LC3A VSIG2 IL2RG PRKAB2 ECHDC2 MOGAT3 AK8 DHCR24 NUPR1 ALDH3B1
Column: 41388_2022_2465_MOESM3_ESM.xlsx-F-Unnamed_0
Caption: how ERRB2 inhibition rewires OAC cells along the path to resistance, we focussed on OE**1**  Supplementary Table 1

Genes (310): CACNA2D3 PGM2L1 GADD45B ZNF19 MUC1 APCDD1 BEX1 DAB2 KRT80 LCN12 CERCAM HCAR1 DUSP1 WWC2 COL7A1 RNF224 IFI6 BFSP1 ATP13A4 LRRC31 PSCA ALDH1A3 ECM1 SLC34A3 TRAF5 DNAH1 SERPINA4 GIPR NXN KRABD2 PLCH2 TNFRSF19 SHC2 KLHL24 SMIM5 STATH SOX8 ADGRF1 HMOX1 DDIT3 FMOD SERPINA3 CTSF SEMA4A GTF2IRD2 VSIG2 PMEPA1 PIEZO2 BMPR2 BCAM NKD1 S1PR4 MYCN PNPLA3 PCDHA11 CTSK TFAP2C BCL11A UPK3B ADCY4 HMGA2 SEZ6 ARL14 PRKG2 ADAM11 ANKRD35 ZNF225 LRIG1 CCDC146 PRKCG LMNTD2 FRAS1 CDHR3 DPYD AHNAK2 WDR35 BPIFA2 PLA2G4B TAPBPL CAPN9 CXCL17 PLAAT4 KCP KIAA0040 EFNA1 NBEA MTMR8 C17orf100 GALNT10 PGGHG TPRG1 ANKRD29 HOXA13 OBSL1 POU5F1B GTF2IRD2B BMF PGC H3C6 RPS6KA2 P3H2 SERTAD4 TBC1D4 PLBD1 KLHDC7A SPATA12 PAQR6 CTIF FIBCD1 COL27A1 ITGA5 DZIP3 C17orf107 OR2A7 AQP5 KRT17 FXYD6 COPZ2 CYP1A1 SCGB2A1 ROR1 NEURL3 EIF4E3 ORAI2 CATSPERB PIK3IP1 SRGAP3 DNASE1 LSMEM1 NFASC ANKDD1B DNHD1 DUSP10 RASGRP3 ARID3A CATSPERG SLAMF7 CREB3L1 PTPRK C9orf43 CITED4 GDPD5 CDKN2B DYNLRB2 GUCA1B LARGE2 PLAGL2 SHANK2 DLL4 TUBAL3 GOLGA8B PLEKHH2 TP53INP2 THBS3 HABP2 MYOF TMPRSS5 LDLRAD1 SLC37A2 DCN TSPYL2 DNAH6 ENTREP1 LMCD1 DNAJC15 CDKN1C ZNF134 PRODH AMT ITLN1 TRIM3 RGL4 CPA6 UPK3A VGLL1 MBNL2 UBA7 SLC5A5 TCN1 NUDT17 IFITM3 DNAI4 HSPB7 RNF186 LY75 PGAM2 AHRR RNF207 BMP7 PCDHGB2 MFGE8 AASS IGSF9B CAV2 BPIFB1 MAGI2 ROM1 GABARAPL1 IGSF1 SPEF2 MIA2 NOP53 KRT4 PLA2G10 INHBB TENT5C ROS1 NYNRIN RASSF10 NTSR1 PRSS23 STARD13 KLF7 PTPN21 KRTAP5-1 PLEKHS1 ARHGAP30 CCNG2 IFITM2 TMEM8B ADGRF4 BHLHE40 BIK SPRR3 GOLGA8A TCAF2 SLC4A8 PLIN5 MINDY1 RND1 DPYSL3 ARHGEF17 SPRING1 NATD1 ALS2CL ITGB6 LEF1 ANKRD6 ASAP3 BTG2 FGFR2 EPHB6 CERS4 SHISA6 CLCN4 TSPAN1 ITLN2 HOXA11 FAM43A PACSIN1 ADGRB1 ZNF425 ALPP PLCB4 PLXNB3 PLAAT5 PNPLA7 PHLDB2 RNF39 TSPYL4 NEK8 TNNT2 VASN NAALADL2 KRT6A CLCNKA CALML6 TRPS1 MB FOLR1 FBXO32 SH3BP5 PTPRM TTYH1 TINCR PRSS22 LOC391322 PDZK1 ATL1 DPP4 COMP OSMR MSMB AMY2B PTGS2 CDKL5 PLA2G2A C12orf75 ZNF224 SYT8 SYNE2 CBLN3 TLCD5 HPX CST1 SPRR1B MAP1LC3A DAAM2 PSORS1C2 MUC6 ZNF223 SLC7A2 SOX4 EPSTI1 LASP1NB KRT16 PRSS1 ODAM KCNAB1 ARSL
Column: 41388_2022_2465_MOESM3_ESM.xlsx-G-Unnamed_0
Caption: how ERRB2 inhibition rewires OAC cells along the path to resistance, we focussed on OE**1**  Supplementary Table 1

Paper: PMC9586873 (part 2 of 3)
